Paper: PMC9659000
Source: Rummagene, which extracts columns of genes from supplementary tables. Genes are given as human symbols even where the study used another organism, and not in the table's order.

Column: cancers-14-05180.nxml--Mutation_of
Caption: mutated genes with their mean expression of mutant and wild type are demonstrated in **Table 1**  The most frequently altered genes that significantly changed the expression of BIRC5. The data were accessed on muTarget|muTargetTP53PIK3CACDH1MAP3K1RELNDYNC2H1FAT3BRWD1DNAH7SPTA1
Genes (10): RELN, CDH1, MAP3K1, BRWD1, DYNC2H1, DNAH7, FAT3, PIK3CA, SPTA1, TP53
